Gene lists read by software from the paper's tables and supplementary files (Rummagene). Names were converted to human gene symbols, whatever the organism studied; row order is not kept.

Genes (11): EFNB2 PDGFRB KDR CD34 PDGFB NID1 LAMB1 FN1 FBLN1 GAPDH TEK
Column: ADVS-9999-e78628-s001.docx-0-Target_gene

Paper: PMC13781647
